Gene lists read by software from the paper's tables and supplementary files (Rummagene). Names were converted to human gene symbols, whatever the organism studied; row order is not kept.

Genes (7): HK1 PFKP PKM SLC2A1 SLC2A2 SLC2A3 SLC2A4
Column: ol-22-01-12788.nxml--Gene_name
Caption: primers were designed using the PrimerBank online program (https://pga.mgh.harvard.edu/primerbank/). Primer sequences are listed in **Table I**  Primers used in RT-PCR/RT-qPCR analysisβ-actinSTYK1/NOKGLUT1GLUT2GLUT3GLUT4HK1PFKPPKM

Paper: PMC8138895
